Source: Rummagene, which extracts columns of genes from supplementary tables. Genes are given as human symbols even where the study used another organism, and not in the table's order.

Genes (19): CCL2 CCL5 CSF2 CSF3 CXCL10 IL10 IL13 IL15 IL17A IL1RN IL2 IL4 IL5 IL6 IL7 IL9 TNFRSF1A TNFRSF1B VEGFA
Column: 12974_2016_Article_624.nxml--Unnamed_0
Caption: in patients evolving to brain death when compared to the other two groups (Table **2**)  Median plasma level of inflammatory mediators in the 3 outcome groupsIL-6IL-1βIL-1raIL-2IL-4IL-5IL-7IL-8IL-9IL-10IL-12IL-13IL-15IL-17Eotaxinbasic FGFGCSFGMCSFIFNγIP-10MCP1MIP1αPDGFbbMIP1βRANTESTNF-RITNF-RIITNFαVEGFIL6/IL10IL1ra/IL1β

Paper: PMC4915034
